Paper: PMC11794648
Gene lists read by software from the paper's tables and supplementary files (Rummagene). Names were converted to human gene symbols, whatever the organism studied; row order is not kept.

Column: 41420_2025_Article_2330.nxml-Table_1-Assay
Genes (11): CCL3 CCL4 CSF1 CXCL8 FASLG IFNG IL10 LTA OSM SELL TNF

Column: 41420_2025_Article_2330.nxml-Table_2-Assay
Genes (35): ATRN B4GALT1 BTD C1RL CCL17 CCL3 CCL4 CD70 CFH CFP CLEC3B CSF1 CXCL10 CXCL8 DAG1 ECM1 ESM1 FASLG FLT3LG FN1 GLA GZMA GZMB IFNG IL10 IL1RN LRG1 LTA MMP10 OSM PLAUR QSOX1 SELL TNF TPP1
